Paper: PMC3213626
Source: Rummagene, which extracts columns of genes from supplementary tables. Genes are given as human symbols even where the study used another organism, and not in the table's order.

Column: e-67-o2195.pdf-1-Unnamed_0
Genes (11): C9, C5, C12orf57, C4A, C2, HSPB8, C3, C7, C6, RLN2, HMX1
